Paper: PMC3580443
Source: Rummagene, which extracts columns of genes from supplementary tables. Genes are given as human symbols even where the study used another organism, and not in the table's order.

Column: gm374.nxml--Gene
Caption: in either a list of 11 candidate genes hit across the 4 patients (or **3**)  Top ten candidate genes in the Schinzel-Giedion case studySETBP1CDC27CTBP2PRB1KIR2DL1FLGOR11H1KIR2DL3CDCP2NBPF12
Genes (10): KIR2DL3 CTBP2 CDC27 KIR2DL1 NBPF12 CDCP2 FLG PRB1 SETBP1 OR11H1
